Gene lists read by software from the paper's tables and supplementary files (Rummagene). Names were converted to human gene symbols, whatever the organism studied; row order is not kept.

Genes (7): IL22, TFF2, IL17A, TJP1, GAPDH, MUC2, IL1B
Column: main.nxml--Gene_names
Caption: designed using Primer Express 3.0 (Applied Biosystems) for RT-qPCR detection and are shown in **Table 3**  Primers for RT-qPCR detection of ileum mucosal barrier related indexes and inflammation-related cytokinesZO-1Claudin-3TFF2MUC2IFN-γIFN-βIL-1IL-17AIL-22TNF-αGAPDH

Paper: PMC7810911
